Paper: PMC8586510
Gene lists read by software from the paper's tables and supplementary files (Rummagene). Names were converted to human gene symbols, whatever the organism studied; row order is not kept.

Column: fcell-09-758203.nxml--Unnamed_0
Caption: root furcation, similar to the phenotype observed in humans with WNT10a mutations (see below, **Table 1**)  Wnt and Shh pathway components mutated in human diseases with dental pathologyAPCAXIN2CTNNB1DKK1DVL1DVL3FZD2GLI2GLI3KREMEN1LRP4LRP6NXNPORCNPTCH1PTCH2ROR2SHHSMOSUFUWNT10AWNT10BWNT5A
Genes (23): AXIN2, DKK1, APC, GLI3, PORCN, PTCH1, CTNNB1, NXN, KREMEN1, LRP6, WNT5A, LRP4, WNT10B, DVL3, ROR2, SMO, GLI2, SUFU, SHH, PTCH2, FZD2, DVL1, WNT10A
